Paper: PMC7805536 (part 2 of 2)
Source: Rummagene, which extracts columns of genes from supplementary tables. Genes are given as human symbols even where the study used another organism, and not in the table's order.

Column: ganc-11-137-s002.xlsx-Supplementary_Table_4-Unnamed_19
Caption: Deletions with accompanying LOH extended the entire length of **1**
Genes (2045): MPLKIP ACSL3 CD83 URB2 HNF4G USP2 GFPT2 PRPS1 CDCA7 PPP1R16B ATXN10 BBS5 H4C11 DAPK3 TENT4B PLAC8 HAUS1 NCBP1 AGBL2 CLDN10 CLTC FRAT2 PAPPA MMP15 COX19 TUSC3 NUDT4 PDF ATP5IF1 DYNLL1 NCCRP1 CLDN3 SAMHD1 YWHAQ SRSF7 L3MBTL1 MEIG1 POSTN BNIP3 L1CAM MCF2L ARHGAP24 CEP15 PPP1R14C ALCAM LUC7L WSB1 SETX CTNNB1 DCPH1 SRI HEMK1 RPS15 PGK1 STEAP3 LRRC10B DEPTOR ARL8B MIPEP EML5 DCTN5 RFC5 MYCBP ICAM4 MRPS14 CORO1A IVD RPL7A PHB2 PPIL2 HMGB3 PNP BMPR1B ANXA1 HLF PCLAF TC2N CKAP5 PM20D2 TUBA8 ALG14 MIA2 TPGS1 NKX2-1 CDK2 ANOS1 SLC22A23 IFT80 HDAC10 FZD4 NME5 RIBC1 SEPTIN6 GAGE12D KRT9 SCYL1 ETNK1 THNSL1 COMT IGF1R LOX PRKCQ ASB14 SNRPF ZNF586 H3C8 HLA-DPB1 PCGF5 IFI6 SETD6 LRRIQ3 G3BP1 CTCF ANXA5 TK1 IDI1 EPB41 PLIN2 CREBRF TTC12 RPS28 ZC3H11A MSLN MAPKAPK5 C3 SCGB1A1 RPL13 TFF1 CCR7 RABGAP1 H3C3 SLC25A5 HBEGF FAM184A ING1 KDM1A CNKSR3 MORN4 IGFLR1 DYNLL2 MORN2 IFIT2 TUBB4B BBS4 XPO1 PIBF1 MTURN PLCH1 CLIC4 STAT3 KIT KIF21A CDC25B CCDC3 DNER ZNRD2 SLC12A7 H3C1 TUBGCP4 FBXL2 ELF3 MAT2A VIPR1 HADH HPS3 CEP20 EIF3CL GSK3A TMED7 RHOB TYROBP DYNC1LI2 SCLY PAQR5 RSPH9 HS3ST3B1 RPS13 PDE3B HBD SLC41A1 TUBGCP2 BBC3 HAUS5 BIN3 CCT5 SLCO4C1 AKAP14 PROM1 RRAD SRSF1 MAP3K2 PIP5K1B CCNE2 AP1S2 DYNC1LI1 YPEL3 RBIS PNMA6A NDUFS1 OGG1 MAP3K7CL PRKAR2B SAC3D1 SNRPD2 FSCN1 KCNJ16 ADCY9 RPL21 PANX2 CPPED1 MFSD6 NPL YWHAE ACTA2 ZBTB18 SYK PRDX2 RSAD2 INTU KATNB1 EPAS1 RAB32 SOAT1 ZNF706 EIF3M CCNG2 PDCD4 SKIC8 DDX5 MAP6 CDC14A MECP2 C10orf67 YWHAB OS9 DCAF16 CFAP74 SLC25A3 DHFR RBM7 CEP83 NCOA7 SMYD2 ENO4 TMEM248 FAM149A FAM234B KCNE3 C11orf65 LARGE1 ZG16B ZNF3 PGM2L1 LY6H SPIN2B HAGHL SLC4A4 MFAP3L ARMC2 SLC6A2 PDE7B PNLDC1 MAP7D3 TBC1D15 PHB1 SLC36A4 APH1A DAZAP1 OSCP1 FBXL13 BIRC5 PACRGL CTNS F2RL1 RPL9 ZNF703 PRXL2B GART CRYM GPC3 DYNLT2B NXF2B SAP18 PKIA HAX1 LCMT2 ASRGL1 ID4 PNRC2 CCBE1 CAT IL7 GLS2 PTPN6 CEP78 NUF2 FOLR1 SHC2 DENND6B SLC43A2 C5orf34 NUDCD2 FAM89A AP2A1 UFD1 NBN H3C11 COPRS SCN4B RPL27 RPL24 RANBP9 PGD CSNK1D STX5 KRT19 RPL10A WDR6 MATR3 PARP3 PSMB9 ARL3 GADD45G DDX1 DNAJB6 EFNB3 USP36 RPSA NFATC2IP PRKAA2 SEC22C SLBP DYNLRB2 MAP7D2 HGD PIK3R3 CDC20 RNF19A RALGAPA2 CHST4 KIFC1 CCNA2 CACYBP RORB FUT4 SLC19A2 MUC1 SND1 ACTA1 KBTBD4 PA2G4 GPR160 CCNB1 KIR2DL4 CAMK2G PPP1CC TPST1 SCGB3A1 PDIA4 CASP3 ID2 TRPC6 GMPPB MAPRE1 WRAP73 MRPL34 POC1B CFAP299 RPLP2 TIMP4 ARL6 TMEM116 MOGS CPT1A TACC2 MKX IL20RA NFIA HEATR5A ARL4D MTERF2 KATNA1 FCER1G FBL HACD3 RARRES1 COX7B RPL30 GLRB CSNK2A2 AGR3 IRF8 UBE2R2 DIXDC1 GNAI2 H4C5 CTNND1 CCND1 NPTX2 EDC4 FOSB PML TMEM11 RPL31 ANKHD1-EIF4EBP3 TMEM167A RPS9 PSMB2 IDNK KLHL27 OTUD5 RASSF9 S100A2 HDAC1 FCN3 PCBP1 BAIAP2L1 RPS18 SYCP3 CCT2 RGS3 DIAPH2 DDX3X RPS25 IGFBP7 BAG1 H2BC21 CYB561 BOLA2 HAUS4 CEP41 MPL MAK TSGA10 COL8A1 CHEK2 HSPA9 KCNJ2 BSCL2 FAM187A PIK3C3 CCSAP NPRL3 ZAP70 DCX DPH2 TPP2 PPP1R14B NOX1 SAMD15 FAHD1 SYAP1 GZMK CHMP3 CLIC1 SLC40A1 SLC22A15 GAGE12I DNAI4 MAT1A POU2AF3 GIT1 PECR ATIC PPIF TUBE1 SMARCE1 MORN5 PIAS2 TCN1 H4C3 RAB10 KITLG LRRC73 CFAP263 NRM SPACA9 SLC25A20 SCARA5 IFT46 ANKRD36C LAMP3 FUS ANXA6 PXN DMAC2L HNRNPA3 RPS11 EIF3E FAM177A1 ORC2 KPNA1 CDC45 ZNF16 GXYLT2 CDCA5 RPS6 CLCN4 FXYD5 RPL18 HMGN3 CCT7 MED29 SGK1 LRRC23 PPP4R4 RNF150 NKX3-1 STK33 RAP1GAP2 PSMD3 HIPK2 CLXN CIBAR2 RGL1 EIF4A1 RAB11FIP4 MACROH2A1 VSTM2L PYCR1 VLDLR CEP44 NAP1L5 LCAT SNRPD3 DCTN6 H2BC5 H2AC19 CEP170 EPPIN-WFDC6 CLASP1 PSMD2 CXXC4 RETREG1 DIO1 STATH MX1 GLIPR2 LRRC46 PKM IFT140 MAGEA12 GON7 IDH3B PAQR4 HSD17B2 DTL NUCB2 CFAP141 KPNA5 DCLK1 RAP1A KLHL24 SUGT1 TNFSF4 HCFC2 CENPA PLA2G4A TPD52L1 MCM7 ACTG2 RELB ACTBL2 MIB1 PTMA TMPPE SPINK14 TXNDC9 CCR6 BLOC1S2 SLC4A8 PEDS1 EYA1 GNA14 ME3 ELN H3C4 AGPAT4 ZNF10 SMCO4 NT5DC1 VPS35 MBD3 RAVER1 COMMD10 KCNS3 PSMD12 TTLL1 PSME2 ACSL5 ANKRD37 LATS1 ENKUR NR4A1 CFAP221 ERICH5 TLE2 THG1L CABYR CHORDC1 DRC10 NPHP1 DBP GADD45A TACC1 CDK3 ADISSP PCDHA13 CDK14 PPP4C PSME1 FAM131A TOX2 MAPRE3 LGALS7 HMGN5 PRKCB CILK1 DHX40 PPP1R9A SLF1 AFG3L2 VCP GALK2 C1orf116 NEK10 PROCR MB HNRNPF MMP1 IER3IP1 CXCL6 HLA-DQA1 HES6 PLCB4 ZNF780B DNAL1 MAN1A1 EFR3B ZFHX2 SFTPA2 CNTD1 LMO4 PCNA PCDH20 S100A11 CEP57L1 PPP1R36 CHKA UBXN10 GFM1 NOMO2 LRRN3 TRA2B KRT6A ASIC1 KRT2 ZNF174 PTAFR APOD CD302 DYNC2LI1 KIF11 ADHFE1 COMTD1 TRIB2 INSR PLPP1 POLD1 EMP3 PACS2 CREBL2 ABCE1 CMPK2 UBTD2 NREP CFAP300 TNFRSF18 SVIP PDE4D TTK INVS VCF2 BAALC ODF2 RPS8 CSNK1A1 NDN FAM174A PIM1 HPX PIK3R2 UBC FOXA2 PPA1 DNAJA2 HSPA1B TBCEL TGFB2 CCDC14 PNISR DYNLT5 PPM1H HSD11B2 EIF3C DHFR2 EDIL3 PLK2 EEF1A2 TNFRSF4 HSPH1 PSENEN KIF2A NELL2 KLHL9 ACE2 GAGE12F NKIRAS1 CRYAB NPAS2 DYRK3 H2AC4 PDK2 NMNAT3 RPL27A CNBP FOXJ1 DDX17 CDKN2B RBM24 LLPH DCTN3 SULT1A4 RPLP1 SERF2 PIK3R1 CFAP206 TAPBPL PAQR3 MAOB RNF26 DDX6 EPHA4 TSPYL4 H4C15 KLHDC9 CHEK1 TRIM13 MAP9 ABRACL SSNA1 IK TOP2A PSMD1 H2BC11 UBA1 ADIRF CXCL2 DYNLT1 CAPSL TRIM28 ALS2 CNRIP1 CEP43 KATNAL1 FAM162A XRCC5 C1orf226 SYNJ2BP SLC5A8 EZR ZNF365 CCDC184 H2BC3 MS4A5 EDN1 FOXP2 LRRN1 SELENOT RPS4X LRRC61 DHX9 EIF3I CDK6 RNPS1 TRAPPC6A MDH1B ACYP1 H4C13 ANP32B PPP4R1 CES4A ABCA5 RMDN2 NR3C2 BOLA2B RHPN1 TXNL1 SPAG1 STYXL1 CSNK2A1 OFD1 SART3 NSF AIMP2 PRSS23 PRKACB TUBA3D H4C1 THRAP3 ST8SIA4 AWAT1 FAM185A LRRTM3 NUP62CL PPP1CB CRLS1 IRAK3 RPL38 CCDC60 MUC13 RAB8A RUVBL1 PARPBP DNAJC12 ACBD5 PLPP3 OSGEPL1 CX3CL1 HLA-DRB1 HSPE1 ATP5F1B TMEM63C EIF4G1 DZIP3 CRISP2 CFAP210 RAB17 RAB35 TMEM254 C5AR1 TCTN1 MX2 ZMYND12 FEZ1 PFKP H2AC18 HNRNPH1 IGFBP4 KIF15 ADH6 ATP5MK H4C2 RBM8A RALGPS1 CFAP95 SUGP2 RBM25 LST1 SLITRK6 ARHGAP26 SLC16A7 MELK CCDC146 EEF2 PPCS PRKACA GLB1L2 GDI2 RPP25 PLK1 RAN EEF1A1 RANBP1 DYNLT4 VPS39 MRTFB TEAD2 H4C9 C1QBP TBC1D30 EFHC2 RFX3 YY1 PALM TXN ENAH FKBP3 PPP1R16A RSPH1 ALDH1A1 POC1A DCTN4 FBXW9 TUBA3C RSPH10B RTCB MBIP DCK HSPB2 CCN2 SPIN2A FIBIN SAXO6 RPL29 SLC1A4 HLA-C POP5 CFAP70 ZWINT DPT DLK2 APCDD1 USP13 XK ZNF875 HSPA1A UBE2C PGAM1 MAPK9 ST6GAL1 HAUS2 IDH2 IPO7 MAP2K1 BBS7 CHP2 ATP5MC3 NXF2 HLA-DRA ARIH1 DNAAF10 EP300 ICA1L PDE7A CD99L2 ATP5MG SHCBP1 MTFR2 GRM7 KLF5 TMX2 KPNA4 FGFBP1 RPL18A PSPC1 GARNL3 SECISBP2 SECISBP2L TUBB4A PRAF2 GIMAP5 RPS3A SFTPB MAPK13 FAM76B CKS1B MSMB GSTM2 CMTM3 SLC35A2 SUMO2 DYNC1I1 RPS27A HCRT SLC25A6 SPEF1 AHSA1 HEBP2 PLK3 SCP2D1 ATP6V1C1 RTTN TPI1 TOMM5 GSTP1 SPATA18 TUBA1C SLC2A4RG CAMK2A SUSD4 RPS27 DALRD3 U2AF1 SLC25A53 BBOX1 CNN1 H2AZ2 MLF2 CKS2 SLC16A5 CXCL14 RRAGD PDPN NAE1 LPIN2 ZFP3 TSPAN1 ABHD6 RPL17 GTF3C2 CCZ1 TAF15 MYB ARHGDIB SRPRB PSMC2 CXCL5 EIF1AY PIN4 HERPUD2 TBC1D31 CNNM3 KLKB1 DRC4 HSP90AB1 DNAJB13 CALM1 TSLIG3B SLC9A4 HAUS3 PCDHA6 PRDX5 ARHGAP44 DMRT3 MUSTN1 C21orf58 TSPO WIPF1 RPL10 PPP1R11 ANKH RPS3 BTBD3 C1QTNF9B H2AC7 CSE1L FAIM CETN3 RAP1B ECPAS MYCL H2AP C12orf75 SHISA2 STIL CCNB2 CNOT9 PGBD4 RPL26 CTSO S100A4 CTHRC1 TUBA4A TSEN2 GCLM METTL2A BMAL1 ALDH1A3 EVI5 SELENOM SPA17 SLC25A4 TIGD4 ANP32E CEP70 EFHC1 RPA1 DPY19L3 NMD3 CBX8 HYPK NDEL1 PRG2 C11orf71 EXTL2 IFT25 CDK1 CATSPERE DFFB CCDC61 SGPP2 BCORL1 MED21 XIAP LRRC40 IMPACT FAM13B PBK FBXW11 CDC14B SGPP1 KRT17 IDO1 TPRKB DNAJC10 PSAT1 B9D2 AMY1A CFAP36 CTSK RNF41 PKMYT1 PRDX1 CKAP2 TCF4 NCOA5 LMO2 SASS6 SPC24 GAGE12G CYP4V2 RPL7 GMPR KIAA1671 TUFM DBR1 BICDL1 LSM5 GNL1 MRPL10 ABHD5 ABHD13 C9orf72 RSPH10B2 MORN3 RACK1 S100B CUL1 ATF3 TGM3 PRC1 CLIC5 ANAPC7 PRKCE OSBPL6 STRA6 SCD5 NME9 RPS17 CGNL1 STK40 GLRX2 ARMH1 U2AF1L4 ZC3H14 LCK PABPC4 TOX3 CYP4X1 PPARA UST TCIM PPP2R1A ANGEL2 PARVG HECW2 SNTA1 SLC24A3 DYNC1I2 ZNF529 OAZ3 LCP1 MAPK1 PYCR2 PSKH1 BUB1 TCP1 PSMC5 BARD1 CAMK2B SLAIN1 HBB PHLDA1 OSBPL3 ZNF20 MSI2 ELAVL1 TFF3 AGR2 HSPBP1 SARAF CIART PRP4K ZFAND1 WNT4 LPAR3 CLIC6 GGT7 CYRIB MCRS1 TUBGCP3 CDS1 EIF3L EIF4G2 ORAI2 SF3B1 H2BC17 CALM3 CDKN1A CFAP184 TMT1A STOML3 CSTPP1 EPM2AIP1 SLC6A6 TMEM63B SLC26A8 YPEL4 CCDC160 AKIP1 CAPRIN1 ALDOC NEDD1 EIF3F SRP72 RFXAP TOB2 COPB2 BIRC3 PPARGC1A MPC2 FMC1-LUC7L2 PRPF8 PSMD7 REPS2 NME7 DNAH12 OXTR GSTA2 PIH1D2 FOXN3 KIFAP3 ODF2L TUBG1 KRT6B PCDH7 PROC PEDS1-UBE2V1 KATNAL2 RBM12B RPL4 ZBED8 F11R LYPD6B CYBRD1 KIF17 SPTAN1 CSTF3 HYOU1 HSBP1 C16orf46 CACNG8 EIF4A3 RIIAD1 NRARP UQCR11 MARK4 C9orf152 HEY2 ABO DNAJA1 AGTPBP1 YWHAZ HAUS7 DPCD H2AC8 RPL5 CACHD1 AQP5 SNCG ACTR3 ADSL ACTB CSNK2B SMCHD1 CCL15 CABCOCO1 SULT1A3 SF3B6 TMEM37 GAPDH SLC23A2 POLR1H PDZK1IP1 PIGK CKMT1A SNRPB2 TTLL9 ATP8A1 DYNLRB1 BST2 PPIL6 KCNAB2 HNRNPAB DPY30 BTRC CFAP96 RPL32 C20orf96 MITF HMGB1 RPS2 GLT8D1 TCHP NDE1 SCAMP5 RPL23A MTREX LSM4 ACTR1A COA4 GLB1L ADGRL1 HMGCS1 DNAJA4 SOX2 C22orf23 YPEL2 MIA PLK4 RPL6 DUSP14 EML6 LATS2 CRABP1 CCDC181 UBB PPIA UXT IRX3 GPR37 MARK2 KIF6 TNFSF10 CYP46A1 KMO NAP1L1 HNRNPA2B1 EFHD1 RBKS KIF14 HNRNPM SPAST TUBAL3 AKT1 MMP14 AMY1C CDK20 PFN1 CCPG1 ATP5F1A H2BC15 DRC8 YIPF6 LEPR CADPS CFAP20 SV2B HLA-DPA1 ZNF420 GAPT PFN2 H4C14 EVI2A TMEM47 MND1 GOLM1 CYB5D2 TRIM7 CIB1 SRSF3 IFTAP PCDHAC1 CYP26A1 CNTROB MSH3 LAP3 PAXIP1 GOSR2 UFC1 PDE8B CAV1 ATP9A TMEM268 RPL22L1 CRISPLD1 FZR1 GET1 SEPTIN9 C10orf95 FAM229B ING3 RPP38 CSNK1E SLC34A2 RPL39L USP51 GATM KIAA0319 OCIAD2 TRIM33 RPS15A H3C12 BEST4 PMAIP1 GNG4 NCK2 CIMAP3 TMEM67 ADRB1 RDM1 BTG3 ADA ZNF121 HNRNPL DNM2 ZNF112 PAFAH1B1 ERG PPP1CA CATIP PPOX DDX39A FOXQ1 CSTF2T IFI35 SMPD3 MAPK8IP1 PFKFB4 PARM1 BEX2 CD74 SUB1 STK26 TMEM178A PCDHAC2 CLDN12 NONO H3C10 FARSB PPIL1 CIMAP1B ANXA8 TUBA1B MKKS SPOCK3 RFC4 CYCS HNRNPD AURKC NUP93 SERPINB7 CTAG2 SLC30A6 FAM86B1 ID3 RAB3IP MYLIP TMEM150C LDHA KCNE1 MCTS1 ZNF566 RGS14 INPP5E STX8 SLC1A3 TMC5 LIMK1 SGCE RPL15 RPS6KA2 MAP2K2 TNKS LY86 BPIFA1 ALG13 FLACC1 MYH10 GCN1 NDRG1 H4C12 PROS1 DYNC2I1 CD59 ZNF780A GTF2IRD2B TRMT2A DCTN1 GNAL TMSB15B PPM1L TIAL1 OR2B3 SCRN3 SERBP1 TMEM50B MAD2L1 LDLRAD1 YPEL5 MYH9 ACTG1 DUSP11 ACADSB SULT1E1 PCBP2 PIERCE1 POLR3E RCAN3 PKIG SLMAP SAMD1 C6 STMN1 MAN1A2 RPS7 HLA-B RPL22 SFPQ ACLY DDB1 HNRNPR KCNRG TSPYL5 PARP2 KCNQ1 C2 SLC41A2 SPI1 CXCL8 ALB PCBD2 PGK2 SPMIP6 BMP7 TSPAN12 GP9 CCNJL FAM216B ANTXR1 ADRM1 PKIB CENPK PNPLA4 HDAC5 KTN1 RPS19 CEP112 HACD1 SYBU IFT22 H2AC25 DEFB124 RNF103-CHMP3 FYB1 TSFM FAM3D PODXL ALYREF CEP57 CXCL1 TRUB2 FAF1 NAT1 PLAAT4 NR2F1 RPL14 PSEN1 HOATZ ATP4B GREM1 AKR1C4 GAREM1 PERP CENPV H4C4 UPF1 RPS16 CCT8 COQ8A CCDC190 KLHL23 PHTF1 TEX26 GSK3B DDR1 OPA1 AP4M1 MCM8 TUBGCP5 IFT56 PNPT1 MCM6 SEMA3A RPL8 FYN TCTA CCDC170 LY75-CD302 CYP39A1 ECHDC1 FHL2 DDAH1 MMP28 FHAD1 CFI LNX1 MYL6 ANAPC10 TPPP3 TRIP13 PSMD6 SLC25A16 ZNF232 PRKACG H3C6 WRAP53 TMEM213 MCM4 CAPS SRSF6 MGLL HLA-F MUC5B CRBN RPS23 TM9SF3 UBE2D4 RPL11 LGALS7B SLAIN2 CA8 FKBP4 LRP2BP H3C2 TUBB B9D1 ZBTB20 TMSB15A SYT7 PRKAR2A MTG1 MARCKS TSHZ2 RFNG SPTBN1 LMTK3 PAIP1 CFL1 CAMK1D CYP4Z1 CRISP3 SRGN TMEM190 ABLIM1 RHOU PPP1R2 CCDC102A U2AF2 CFAP126 AURKB CASP6 AMY1B PDK1 ANXA7 FXYD1 F13A1 H4C6 IQUB DARS1 AVIL SYNCRIP MUC16 ZBTB26 IMPDH2 CRACR2B PSEN2 HSPA2 PLS3 KLHL41 PHGDH DCXR SEC63 TRIM32 TRIM56 DZANK1 KLHL32 PLAAT2 MAPK3 LIG3 NME4 TEKT3 RND2 HELLS TUBB2A DOCK2 DPY19L2 IRAK1BP1 PPP2R3C CHCHD3 ALDOA ID1 ERN2 SOBP PBX3 HOOK3 TMEM107 XRCC6 ARHGAP18 ZNF584 XYLT1 GRAMD2A CCDC78 CDKL2 GNA13 NPM1 DPP3 PPP4R2 KLHL20 PTP4A1 TRMT1L PACRG METTL16 DNAI2 PDSS1 CEP19 GAGE12C TP53I11 ODAD4 ZNF451 PRICKLE2 MFSD2A KIR2DL2 RPL23 YPEL1 PSMD11 IL5RA PLAAT3 ESRRG SMAD9 WDR5B PRSS27 IL1R1 SERPINA3 EPPIN PSMA7 PRXL2C COPS2 RPL35A CUL2 BCL11A ERBB4 TMEM17 MOSPD1 MVB12B INHBB SLC12A2 GAS7 NEK2 SERPINB2 PRSS3 ATP6V0D1 OIP5 VWA5A ANKRD45 RPL13A MPP2 SLC5A5 NFE2L3 RADX RPP40 PTGES3 PLEKHB1 BDH2 AP2B1 TNFSF13B IPO11 ROCK1 LDLRAD4 SLC6A16 PPA2 CALM2 BCL6 THAP6 ISOC2 ANXA2 PARP8 WDR49 CYP2U1 LRWD1 HMGB2 TRAF5 U2SURP EEF1D RAB11FIP3 TMEM38B PCSK1N ADH1A NSUN7 RTRAF RTL4 TTLL5 PELI2 SLC22A5 H3C7 MIMS2 SHC4 CREB3L1 FRAT1 CFAP97 WFDC2 RPL3 VAPB NR4A3 CCDC90B IKZF5 RPLP0 SEPHS1 TSC1 EIF5A SLC44A4 RPL19 ACTC1 DUSP18 IFT27 TCP11L1 SLC30A5 ZDHHC23 RPL34 FOS RGS10 CDC42BPA HSPA8 TEX9 ARF3 HLA-DRB5 GPRC5B RPL35 ZMYND10 RBBP9 IFIT1 SEL1L3 LRRC49 MYL12A PARVA MZT2B EEF1G GPR87 SLC23A1 MARCHF6 COMMD8 NUDT21 DRC12 UCP2 UNG SEC23IP PPP1R10 IFT20 FOXO6 RUVBL2 SOCS1 CORT SLC60A1 PCDH19 HNRNPU LDAF1 SPAG6 WDR1 C8orf34 VKORC1 AJUBA CENPE LGALS13 CHST9 RPS14 PTGFR SHKBP1 ARL13B BBOF1 PLSCR4 OXR1 AZGP1 FAM120C ZBTB16 XPR1 NDUFAF4 VSIG2 WFDC6 TMEM45B GAS1 HLA-DMB WASF1 ADAMDEC1 CEP76 PPP4R3B RYR3 CFAP161 PDCD10 HPSE NUDC RPS24 RPA3 TUBD1 EIF1AX PPP1R35 TUBA1A LACTB2 YWHAG RPS5 SSBP3 EVL NOMO3 IL1RN RAB37 RPL17-C18orf32 TAX1BP3 TAF9B DYDC1 CARHSP1 RNASE1 ENO1 DCTN2 TYMS WDR93 SKP1 H4C8 EEF1B2 WDR48 MAPK8 CRLF1 HECTD2 MAF REEP1 RPL36 LY6E CTSW TKT MAFB RPGRIP1 MKS1 PTK2B ARHGAP20 CTF1 VIM HSPB1 UBE3D KPNB1 NCALD MAPK10 DENND3 KCTD1 ISG15 GDAP1 TPPP FAAP24 H4C16 RFX2 THRA DNAAF6 DNAL4 CD58 MS4A8 TIPE1 ABITRAM ANKRD42 ASAP3 DYNC1H1 AK1 SNTN BMP4 SCGB2A1 RABL2B MED27 RPS21 NUP85 LRP3 POLR2C VPS26A LIN52 MAGOHB CA13 IFFO2 S100A13 NUP62 H2BC13 NR4A2 PTPN23 C1orf53 LCP2 MAPRE2 SELENBP1 PHF19 CHIC1 CCNO NOG EML1 RPL12 NAGA IFT43 KLHL13 HNF1B TBC1D24 DLGAP5 DAB2IP CCNE1 PMS1 LRIG3 ACTR10 BCO2 UNC119B CCL28 HNRNPK WDR19 CFAP298 BLOC1S6 CENPH M1AP NTN1 GAGE12E RGS1 DENND4A HNRNPC DECR1 CFB CCL18 RPS20 PDK4 CDCA3 IFIT3 CEP95 NAA40 YBX1 CDC16 BID CRABP2 KCNMB2 STIP1 BUB3 CKMT1B PLPPR3 SUPT7L CCT4 LY6D AK7
